Paper: PMC10289641
Source: Rummagene, which extracts columns of genes from supplementary tables. Genes are given as human symbols even where the study used another organism, and not in the table's order.

Column: medi-102-e34034-s001.pdf-0-CB1
Genes (31): ABCG2, ABL1, ACSL3, ACVR1, ACVR2A, ACYP2, ADGRA2, AFF4, AJUBA, AKT1, AKT2, AKT3, ALK, AMER1, APC, APOB, AR, ARAF, ARID1A, ARID1B, ARID2, ASXL1, ATAD2, ATF1, ATM, ATR, ATRX, AURKA, AURKB, AXIN1, AXIN2

Column: medi-102-e34034-s001.pdf-0-CCND2
Genes (31): CCND3, CCNE1, CD274, CD276, CD74, CD79B, CDC27, CDC42, CDC73, CDH1, CDH9, CDK12, CDK4, CDK6, CDK8, CDKN1A, CDKN1B, CDKN1C, CDKN2A, CDKN2B, CDKN2C, CDRT4, CDX2, CEBPA, CETN2, CFTR, CHD1, CHEK1, CHEK2, CIC, CLK2

Column: medi-102-e34034-s001.pdf-0-DSCAM
Genes (32): DUSP4, DUT, DYNC2H1, E2F3, EDC4, EGFR, EIF1AX, EIF4A2, ELAC2, ELF3, ELOC, EME1, EME2, EML4, EMSY, EP300, EPCAM, EPHA2, EPHA3, EPHA4, EPHB1, EPPK1, ERBB2, ERBB3, ERBB4, ERCC1, ERCC2, ERCC3, ERCC4, ERCC5, ERCC6, ERF

Column: medi-102-e34034-s001.pdf-0-FGF3
Genes (32): FGF10, FGF12, FGF14, FGF19, FGF4, FGF6, FGFR1, FGFR2, FGFR3, FGFR4, FH, FLCN, FLI1, FLNA, FLT1, FLT3, FLT4, FOXA1, FOXL2, FOXO1, FOXP1, FRAS1, FUBP1, FYN, G6PC1, GAB2, GABRA6, GALNT1, GATA1, GATA2, GATA3, GATA4

Column: medi-102-e34034-s001.pdf-0-HNF1A
Genes (31): HOXB13, HRAS, HSD3B1, HSP90AA1, HSPA4, ICOSLG, ID3, IDH1, IDH2, IFNGR1, IGF1, IGF1R, IGF2, IGF2R, IKBKE, IKZF1, IL10, IL7R, INHA, INHBA, INPP4A, INPP4B, INSR, IRF2, IRF4, IRS2, JAK1, JAK2, JAK3, JMJD1C, JUN

Column: medi-102-e34034-s001.pdf-0-MAP3K13
Genes (32): MAP3K14, MAP4K3, MAPK1, MAPK3, MAPKAP1, MAX, MB21D2, MC1R, MCL1, MDC1, MDH2, MDM2, MDM4, MECOM, MED12, MEF2B, MEN1, MERTK, MET, MGA, MGMT, MITF, MKNK1, MLH1, MLH3, MMS19, MPL, MRE11, MS4A1, MSH2, MSH3, MSH4

Column: medi-102-e34034-s001.pdf-0-NHEJ1
Genes (32): NKX2-1, NKX3-1, NLRP1, NOTCH1, NOTCH2, NOTCH3, NOTCH4, NPM1, NQO1, NR4A3, NRAS, NRG1, NSD1, NSD2, NSD3, NT5C2, NTHL1, NTRK1, NTRK2, NTRK3, NUDT18, NUF2, NUTM1, NYAP2, PAK1, PAK5, PALB2, PARP1, PARP2, PARP3, PARP4, PAX5

Column: medi-102-e34034-s001.pdf-0-POT1
Genes (32): POU5F1, PPARG, PPM1D, PPP2R1A, PPP2R2A, PPP4R2, PPP6C, PRDM1, PRDM14, PREX2, PRKAR1A, PRKCI, PRKD1, PRKDC, PRKN, PRPF40B, PRSS1, PTCH1, PTCH2, PTEN, PTGIS, PTP4A1, PTPN11, PTPRD, PTPRO, PTPRS, PTPRT, QKI, RAB35, RAC1, RAC2, RAD21

Column: medi-102-e34034-s001.pdf-0-RXRA
Genes (32): RYBP, RYR2, RYR3, SCG5, SDC4, SDHA, SDHAF2, SDHB, SDHC, SDHD, SEMA3C, SESN1, SESN2, SESN3, SETD2, SF3B1, SGK1, SH2B3, SH2D1A, SHOC2, SHPRH, SHQ1, SIPA1, SLC28A3, SLC34A2, SLC45A3, SLC7A8, SLCO1B1, SLX1A, SLX4, SMAD2, SMAD3

Column: medi-102-e34034-s001.pdf-0-TAP1
Genes (30): TAP2, TBL1XR1, TBX3, TCF3, TCF4, TCF7L2, TEK, TERT, TET1, TET2, TFE3, TGFBR1, TGFBR2, TIPARP, TNFAIP3, TNFSF11, TOP1, TOP3A, TOPBP1, TP53, TP53BP1, TP63, TPM3, TRAF2, TRAF7, TRAPPC10, TRRAP, TSC1, TSC2, TSHR

Column: medi-102-e34034-s001.pdf-1-AXL
Genes (14): B2M, BABAM2, BACH1, BAP1, BARD1, BCL2, BCL2A1, BCL2L1, BCL6, BCOR, BCR, BIRC2, BIRC3, BLM

Column: medi-102-e34034-s001.pdf-1-COL22A
Genes (14): COP1, CREB1, CREBBP, CRKL, CSDE1, CSF1R, CSMD3, CTCF, CTLA4, CTNNA1, CTNNB1, CTNND2, CUL3, CUL4A

Column: medi-102-e34034-s001.pdf-1-ERG
Genes (14): ERRFI1, ESR1, ETV1, ETV4, ETV5, ETV6, EWSR1, EXO1, EXOC2, EXT1, EXT2, EZH1, EZH2, EZR

Column: medi-102-e34034-s001.pdf-1-GATA6
Genes (14): GEN1, GGH, GID4, GLI1, GNA11, GNAQ, GNAS, GPS2, GRB7, GREM1, GRIN2A, GRM3, GSK3B, GSTP1

Column: medi-102-e34034-s001.pdf-1-KDM5C
Genes (13): KDM6A, KDR, KEAP1, KIF1B, KIF5B, KIT, KLF6, KLHL6, KLLN, KMT2A, KMT2B, KMT2C, KMT2D

Column: medi-102-e34034-s001.pdf-1-MSH5
Genes (14): MSH6, MSI1, MSI2, MST1, MST1R, MTAP, MTDH, MTHFR, MTOR, MTRR, MUC16, MUC6, MUS81, MUTYH

Column: medi-102-e34034-s001.pdf-1-PAX8
Genes (13): PBRM1, PBX1, PCDH9, PDCD1, PDGFRA, PDGFRB, PDK1, PGR, PHF6, PHOX2B, PIK3CA, PIK3CB, PIK3CG

Column: medi-102-e34034-s001.pdf-1-RAD50
Genes (14): RAD51, RAD51B, RAD51C, RAD51D, RAD52, RAD54B, RAD54L, RAF1, RARA, RASA1, RB1, RBBP8, RBM10, RECQL

Column: medi-102-e34034-s001.pdf-1-SMAD4
Genes (14): SMARCA1, SMARCA4, SMARCB1, SMARCD1, SMO, SMYD3, SNCAIP, SOCS1, SOD2, SOS1, SOX10, SOX2, SOX4, SOX9

Column: medi-102-e34034-s001.pdf-1-TUBB3
Genes (14): TYMS, U2AF1, UGT1A1, UMPS, UNC5D, UPF1, USP6, VEGFA, VHL, VTCN1, WEE1, WRN, WT1, WWTR1
